Paper: PMC11790942
Gene lists read by software from the paper's tables and supplementary files (Rummagene). Names were converted to human gene symbols, whatever the organism studied; row order is not kept.

Column: 41419_2025_7384_MOESM2_ESM.docx-0-Name
Genes (26): SCD CCN2 CFL1 BACH1 PRR5 ACSL4 CCN1 WWTR1 SREBF2 GPX4 TFRC SLC7A11 ANO6 SAT1 VDR SRC YAP1 ZEB1 SNCA CBS TGFBR1 MEF2C FADS2 HIF1A PLIN2 DDR2

Column: 41419_2025_7384_MOESM2_ESM.docx-1-Antibody
Genes (9): ACSL4 YAP1 DDR2 TFRC SRC GAPDH WWTR1 GPX4 CCN2
